Paper: PMC10267837
Source: Rummagene, which extracts columns of genes from supplementary tables. Genes are given as human symbols even where the study used another organism, and not in the table's order.

Column: Table4.DOCX-0-Chr
Caption: Click here for additional data file
Genes (7): C2 C3 C4A C5 C6 C7 C9
